Paper: PMC12347849 (part 2 of 2)
Gene lists read by software from the paper's tables and supplementary files (Rummagene). Names were converted to human gene symbols, whatever the organism studied; row order is not kept.

Column: mmc1.pdf-23-ENSG00000116030
Genes (113): ARL8B, ENTREP3, CARM1, MFF, RIPK1, VAPA, UBE2D3, PSMB5, OXSR1, UBA1, VAPB, TBC1D9B, OSBPL9, TRIM44, PSMD7, ABCF3, GTF3C3, PPP4R3B, ELAC2, ZNF510, RPL28, DNAJC14, PPP1CA, FBXO7, AP3D1, CCDC124, OTUD4, ABI1, NACA, REST, TFE3, CUL5, INVS, PPP6R1, SETD3, MSL1, TMBIM1, TCF25, MRPL42, ATXN3, THOC5, GTF3C2, RAPGEF2, KIDINS220, BCL2L13, FKBP1A, WDR45B, FKRP, VPS35, LRIG2, MED28, MAP2K4, RPL37, PHF20L1, ECPAS, SNX17, SAP18, MLLT1, TRIM27, STK35, GRB2, TRAPPC12, HK1, ZNF845, MTDH, EXOC8, BIN3, TRAF7, MAP2K2, RAB1B, CSRNP2, CIAO1, KIF1C, NRAS, PSMF1, PRDM2, NAXD, YWHAB, AFF4, AQR, SNX1, UBE2I, NUDCD3, PPP6R3, JKAMP, UBE3A, EXOC7, ATP8B2, SENP6, KTN1, FBH1, SCFD1, DCTN4, TIMM50, EXOC1, C14orf119, TAOK1, TXNL1, LAMTOR2, TRIP12, POLR2E, USP7, CRK, ZDHHC5, CYB5R1, RUBCN, SZRD1, CRNKL1, CLPTM1L, RING1, YTHDF3, PTPRA, RAB14

Column: mmc1.pdf-24-ENSG00000158161
Genes (114): TCF12, MORF4L2, SYNJ1, RRBP1, MAGED2, NOP56, RBM10, ATP5MG, HNRNPA1, EHMT1, UBE2L3, CAPRIN1, SCMH1, PIP5K1A, PTBP1, PITPNB, UBE2A, TRIM5, EIF4H, HDGFL2, PRPF40A, EDC4, TSTD2, PACSIN2, METTL21A, CSTF2T, SMAD5, AKT1, ANXA6, USPL1, TFG, ARK2N, PBRM1, CSTF2, YWHAG, HDLBP, BCKDK, PDS5B, PACS1, GLO1, SMC6, SMPD4, CNOT3, PKN2, NEK9, VPS4B, CSNK2B, ERGIC2, BLMH, QKI, RAB8A, SUMO2, LZTS2, EHMT2, BRF1, CAPZB, TAOK2, TIMMDC1, SRSF10, INTS6, ACTR1B, SP3, SIX5, ANP32B, RBM26, WBP11, ATF6B, DNAJA1, ZDHHC6, TMOD3, SUZ12, CPSF2, TIMM23, TRA2B, BACE1, KAT7, OST4, GANAB, ASNSD1, NAA40, ILF3, FTSJ1, PAQR7, DNTTIP1, SPAG9, ROCK1, LSM14A, HMGXB4, SLC25A17, SERBP1, NUB1, RNPS1, GSTCD, MTF2, MRFAP1, RBM42, MED15, S100PBP, HNRNPA3, ATP5IF1, VDAC2, ADAM10, HNRNPK, STT3A, TNPO2, CMPK1, RPL29, HMGN4, SESN2, NCOA4, SUCLG2, HNRNPU, HACL2, RAB3GAP2

Column: mmc1.pdf-25-ENSG00000096401
Genes (114): SNRNP40, DNAJC8, PRR13, REV1, TCTA, PRPF19, FUBP1, CHAMP1, PDXDC1, TENT4A, XPO1, DIP2A, ZNF839, LRRC40, CC2D1A, CPSF6, MLF2, PPP2R5D, PKM, COPS6, NXN, ZBTB18, PRKD3, RBM17, MRPL11, ZFP1, SRSF3, EMC1, SLC39A7, CNOT9, ELOVL5, PAF1, BAZ1B, ACBD6, DHTKD1, HNRNPH3, SFPQ, NAP1L4, PPIP5K2, CTSZ, TOPBP1, RGS12, ZSCAN12, SEC61A1, NLGN2, BAX, CARMIL1, INTS14, LDLRAP1, QSER1, NUP133, PTMA, HMGN1, PHETA1, TUBGCP4, TOMM40L, BRIX1, DDOST, RPRD1B, NDUFB1, HNRNPL, DBR1, SP2, RBM12, ANKMY2, HNRNPUL1, REPS1, LSM8, RBM14, CNPY3, UBB, FLOT1, CCDC61, EIF2S1, RARA, PPP3CA, KHSRP, CMTR1, SUCO, ATG3, PATZ1, CTNNBL1, GPALPP1, PFN1, DEPDC5, NUCKS1, GLRX5, BPHL, ITFG1, P4HB, NUDC, ASH2L, DDX50, ZNF706, RBFOX2, PALS1, TP53I13, ATXN2L, HNRNPR, PHACTR2, SSRP1, POT1, CWF19L1, LAS1L, NUP58, SH3BP1, TOM1L2, ILKAP, PRR3, TAF6, GABPB2, CALR, NFATC2IP, RPP30

Column: mmc1.pdf-26-ENSG00000168944
Genes (111): LAMTOR1, FBXW7, DCTN3, NEDD4L, BLOC1S3, RFX5, PXN, POLR3F, GMPS, ZNF595, ZNF561, CCDC9, COX8A, NUP214, WFS1, TAF15, ZNF70, VTA1, GALNT7, NSUN5, NUP160, ULK2, MCEE, TMEM214, ATG4C, ORC3, DBI, ELAVL1, ITSN1, NUP43, FHL3, AKIP1, NUP153, OSGEP, SCRIB, CEP131, CAPN2, CUTA, CHMP3, KIAA0586, ENKD1, ZNF543, MAST3, FERRY3, CRY1, UFD1, AKR7A2, USP30, WTIP, EED, TMEM39A, UCK2, RTL5, POLD2, ZMYM1, CASK, DUT, TMEM243, RIC8B, SRF, SRRM1, MSANTD3, DENND2C, ZNF654, GTF3C5, LANCL1, IPO11, TSLIG3C, C11orf68, DCAF17, PTS, LMF2, TMEM14C, SPATS2L, RB1, BAG3, FBLIM1, ACOT13, GXYLT1, TSC22D2, AP4B1, TCEAL3, CASP8AP2, ABHD12, RTN4IP1, BOLA1, SACK1H, LAMB2, PHF6, MRPL35, DNAJB1, RHBDD3, BNIP1, ZNF180, SNX21, GOLIM4, CHD1L, CERS5, NEU3, PHLDB1, CNOT1, PRKACA, AP2A1, SRSF7, EXOG, SCPEP1, EIF4A3, KDELR2, LRRC59, CASP2, HDGFL3

Column: mmc1.pdf-27-ENSG00000165410
Genes (113): OPHN1, BLCAP, ZFP90, DCAKD, MAPRE2, SDF2L1, SAE1, HSP90AA1, MAST2, HNRNPM, POLR3GL, AARS2, MRPL27, MMACHC, TBC1D5, PMS1, SEC31A, ZNF746, SSR3, OGFOD1, RNF138, SNRPD1, NUDT15, MRAS, BIN1, SHROOM1, CMBL, ACTB, BANF1, BAZ1A, MAP7D1, TXNDC15, CMSS1, DNAJC17, SFXN5, ZBTB17, EMD, NMI, TTLL5, HAUS6, BRMS1L, FCHSD2, COQ10A, SLX4, SUPT16H, PSIP1, GFM2, PAK1, SIRT2, PALB2, FARSB, POLR1E, H2AZ2, HNRNPAB, TPRKB, HCFC2, NVL, NDUFA6, S100A11, FBL, ZNF101, PARP16, SEC22A, ZNF57, SMYD3, LITAF, CLTB, CALM3, CIC, FLVCR1, SF3B3, NAGA, TFEB, CNPY4, NSMCE2, KIAA1586, MAP3K20, SH3GL1, VKORC1, LMNA, SRSF1, THEM4, HACD1, RBMX, PUSL1, TLNRD1, MAP7D3, ZC3H7A, ZNF660, TPGS2, SIVA1, SLC24A1, ZNF274, POP7, STMN1, GLMN, CEP97, PHF2, MRPL17, TSLIG3A, PCGF6, TRAF2, SP110, SLC25A5, EPS15L1, YWHAH, SPATS2, ZNF250, PHPT1, ZNF354C, SF3A3, CBX1, NUP37

Column: mmc1.pdf-28-ENSG00000167645
Genes (112): RELL1, EFHD2, HAT1, MCC, NUP62, QPCTL, TFDP1, TMEM131, CCDC77, SLC41A1, CREB3L4, SRSF2, NMRAL1, C21orf91, RCAN1, GMDS, SMYD4, CPEB2, PTPRF, CKAP5, MED20, SAMD9, S100A6, MYH9, KHDRBS1, PPP1R3G, RBM12B, UPF3B, LRRK1, EEFSEC, PAICS, DCK, SEPHS1, HSPE1, HSPH1, SLC25A42, MAP3K9, BCL7A, DRAP1, MYO18A, DCAF15, ADAT1, SLC2A1, PPP1R13L, CLTC, FGD1, CTNNAL1, TIMELESS, ZNF548, C1orf159, NBPF15, MYO19, CCNK, ZNF671, TNFAIP2, MALT1, CCHCR1, EEA1, SULF2, TAX1BP3, SANBR, PA2G4, PI4K2B, TOE1, ZNF486, RAB31, WDPCP, KDM2B, GALE, TOMM40, ESYT2, NUP188, L2HGDH, VPS45, DEK, RBM15, USP49, SIPA1L3, JPT1, SKIC8, PRR14, SKA2, AKR1A1, CCDC134, CDC7, THOC6, CTPS1, EMSY, ADCY3, LSM11, BSCL2, TNFAIP1, MAP3K6, PARP10, CKAP4, CEP83, OBI1, AK1, POLE3, FLNA, PATL1, COQ2, C19orf47, HNRNPA1L3, NHLRC3, SNRPF, NSF, TSEN15, PYGL, APBB2, S1PR2, SAP130

Column: mmc1.pdf-29-ENSG00000136861
Genes (114): CLTCL1, RASSF1, TIGAR, KLHL20, ATAD3A, ATXN1, ANKRA2, CCDC86, SRA1, BCL2L12, IFT25, HOMER2, LSM3, MACROH2A1, TUBGCP3, BAIAP2, DARS2, MPV17L2, ZBTB8A, C1GALT1, APAF1, ALDH18A1, RCC2, ISY1, SF3A2, CIB2, HHAT, CSTF3, CEP295, CCP110, TM7SF3, LSM5, TUBB4B, TCERG1, FIGN, ZNF668, SLC16A1, CMTM1, RCN1, SP140L, SENP7, SLC12A4, RPA2, TMEM201, UQCC2, THOP1, PSMC3, TOP3A, NUP107, ZNF736, PROSER2, SDCCAG8, NUDT21, RBPJ, FAM229B, TMEM178B, ALG10B, NCAPH2, P3H3, TFPT, IFI35, PRPS1, SYNPO, ADISSP, CILK1, HSPA4L, RFC2, HNRNPD, ARHGEF26, PLGRKT, C17orf75, RAB32, NLRX1, LSM7, MICAL3, NNT, SPTSSA, COMMD4, SENP1, ZNF775, PSMG1, DUSP7, ILF2, CDC42EP1, PXK, EHD1, FKBP9, B4GALT2, ZNF552, PAOX, BTN2A2, CAVIN1, CEP85, ADCY9, GEMIN4, NDC1, CDH2, TMEM8B, PLCB3, NPR2, GALC, ZNF280B, CDIN1, ADK, DNAJC9, PHLDA3, SNRPE, CMC2, COL13A1, LLGL1, TDRD3, TIMM21, PFKP, ZNF436

Column: mmc1.pdf-30-ENSG00000242265
Genes (106): PDCD4, NATD1, TSKU, TELO2, CCDC85C, ROGDI, PTPDC1, SCFD2, BTG2, ZNFX1, TRIM59, VCL, CCDC138, SFR1, ANKRD33B, PARP9, NUP93, TYK2, BUD13, IQCJ-SCHIP1, NR2C2AP, FAS, ZNF527, LYRM1, MPHOSPH9, NHERF1, RAD51D, KHDC1, SCAPER, C22orf39, DGKZ, LSM2, HS3ST3A1, RASAL2, THAP10, RANBP1, NUP205, ADNP2, DVL2, ZNF337, MYORG, ME3, NSD2, SPATA18, ARHGAP10, MTCL2, PSMB10, EID2B, PLOD1, EPG5, LRRCC1, SLC25A25, EEF1AKMT3, NUP62CL, DNMT1, ZNF195, C11orf24, NPAT, TIFA, NSUN6, TRIM22, EFEMP2, SYNGR1, FAM13A, NUP85, TAF9B, SUPT3H, ZNF430, PI4KB, RNASEH2B, TEX30, SLC12A7, LAP3, PTPRJ, TUFT1, C2CD3, RARG, CASP7, PXMP2, NFYB, CPSF4, GPRASP2, TRPC1, NEDD1, MAP4K2, CHEK1, CASKIN2, UBR7, RBL1, PKIA, CENPC, RAC3, LIMK2, SP100, GSTM4, B2M, DENND2D, CDK4, SLCO3A1, PRKCD, FKBP11, NSMCE4A, MTA2, CCDC8, ODF2, ZRANB3

Column: mmc1.pdf-31-ENSG00000156011
Genes (110): SRBD1, HACD4, KIAA0513, SCARF2, ADAM19, NUAK2, TRERF1, ASCC3, TGFB1I1, HIVEP3, SEPTIN8, STK10, ARHGAP31, C6orf132, COTL1, GSTO2, PRIMPOL, CSE1L, AMPD3, EMP3, CFAP263, PARP14, PCNA, DCAF12L1, DDB2, OPLAH, DENND1B, TRIOBP, DZIP1L, INTS6L, BRME1, SLC39A8, TUBG1, COMMD1, TUBB, PHF19, MSANTD7, CCSAP, WEE1, HSPA1L, CLN6, ZNF594, CEP78, HAS3, CELSR2, ZNF256, NUP155, ALG10, KLF10, TSC22D3, TSPAN5, FSCN1, LIPA, SNRPG, EIF5AL1, ZNF680, SOCS5, ZNF300, STK33, IFI27L2, APEX2, TCTN2, USP1, IRF1, EVA1A, AFG2A, TYMS, RFC5, SLC29A3, PLEKHA2, SERPINB9, RPA1, GAMT, CSRNP3, CGN, EML6, KIAA1217, MAP3K14, MACROH2A2, SAAL1, ERG28, ZNF675, TSC22D1, SAP30, EIF4EBP1, ABHD11, PBX3, RPS6KA1, APOBEC3C, EXOSC9, CHCHD6, HIRIP3, H2AZ1, TMEM94, CDIP1, ZNF331, TMEM60, GMPPB, EHHADH, CEP76, SERTAD4, NAPRT, ZNF892, OSBPL10, ZNF670, EXOSC8, CHEK2, BID, SEC24D, MISO1

Column: mmc1.pdf-32-ENSG00000133619
Genes (106): DTX2, EMC9, TUBB6, ANXA3, HSPB1, RFX7, NASP, CNN2, MAGOHB, FMNL1, BTG3, MSRB3, ZNF551, CENPX, RHNO1, MCM3, DNAAF11, NQO2, LAGE3, TMEM268, CDCA4, IER5, POGLUT3, SRGAP1, FAM241B, POLD1, NAP1L5, CD109, NME1, SLC25A15, LYNX1, PABIR3, TINAGL1, ZNF608, EHD4, HLA-A, SCRN2, HADH, IDH2, TUBA4A, PRADC1, PHF11, PSTPIP2, NTN4, PHLPP1, DDX39A, HILPDA, SYNM, PFKFB2, ZNF789, ARMCX4, KBTBD7, THRB, PSME2, ROR1, PALLD, CITED4, DDT, EPB41L2, DTYMK, RFWD3, ANAPC15, TRAM2, ZNF266, NSDHL, CIART, TNFSF9, FANCC, SPATA33, POLD3, ECT2, ZNF433, EPM2A, ZNF699, TMEM237, RABGAP1L, ARL4D, GPR153, GANC, PPIH, ABHD3, CEP85L, TIAM1, CALU, SDC3, HOXB9, ZNF92, ZNF483, TMC7, MLH1, PTK7, IQCC, RHOD, DYRK4, TCEA3, ZNF138, TUBB2A, PYGO1, CCN1, DTX3, HSPA8, ALDH7A1, RMI2, SLC39A4, SPIRE2, NECTIN1

Column: mmc1.pdf-33-ENSG00000105327
Genes (109): CHPT1, OSBPL3, SERPINE1, TRIM26, MAPK13, B3GLCT, NRM, PEAK1, MCM4, RASEF, SAMHD1, RGS5, GDPD5, CREB5, NMB, PDLIM2, HSPA1B, ATAD2, GPR39, INPP5J, PTMS, INKA2, DBF4, HPSE, TFB1M, C18orf54, SEMA3C, RASL10B, SLC25A10, NEMP1, DSN1, TBL1XR1, GLIPR2, TBC1D2, RPS6KL1, CHD9NB, CREB3L2, VSIG10L, GRAMD2A, ZNF385A, MYO1B, C11orf71, F2R, TMEM106C, SCLT1, ABHD14A, MGME1, PROCR, E2F1, RIN3, VEGFA, PCYOX1L, PFAS, NRP2, ASAP3, KRT8, CERS6, BTN3A1, RIN1, KNTC1, LRRC45, KIRREL1, CABLES2, FANCM, DHRS11, KMT5C, TMEM44, HSD17B7, B3GNT8, IQANK1, SEMA7A, TGFA, P4HA2, RFC4, TPM4, CAPS2, WDR76, SLC44A2, PSMC3IP, GGH, PCDHGB7, SLC1A4, XRCC4, RELT, HAUS1, EFNB2, MICB, TRIM65, SLC9A1, ACTN1, TLCD4, MTHFD1, GPHN, WWOX, PNPO, GPC1, MCM8, MAPDA, ISOC2, SELENBP1, ACOT2, SMIM10, CHST14, ZNF684, IL1RAP, SLC7A5, AEN, LIN54, SLF1

Column: mmc1.pdf-34-ENSG00000152284
Genes (108): CERCAM, FUT8, DNA2, MARCKS, MSRA, UBXN11, HMGB1, CRELD2, ROM1, ATP23, ZNF311, PARP3, LRP8, ICAM3, LIG1, AKAP7, NUDT1, SYNC, MMS22L, CENPU, PGP, NHSL1, RBM24, PEAR1, KIF7, LOC122539214, DEPDC4, RAP2B, DKK3, KLF7, ARRB2, GAS6, GINS2, ZNF90, TRIM45, PPP2R3B, KDM4D, ACOT7, PPARG, RHEBL1, ANP32E, BCAR3, RCCD1, EFCAB11, RMI1, BCL7C, CAP2, RANBP17, TRIM14, ZNF485, TONSL, EID3, CEP72, MAGED1, NIPAL1, PSMB8, FHOD1, CALHM6, VAMP1, ZNF43, UCP2, SLC9A5, CBR3, XRCC1, MIS18A, TBC1D31, S100A10, RECQL4, ABCB9, JUN, EXO5, SDC1, DGKA, SLC7A8, CCDC110, ZNF185, PDE1C, CDK2, NF2, MMAB, SRPX, PLCD1, ALDH1B1, MAGI2, C16orf95, ADAMTS3, PLAUR, DDX46, COL4A4, SNRNP25, CRISPLD1, TIPIN, TSHZ3, ENG, COL5A2, UAP1, NUDT8, LIN7B, ZIK1, DSCC1, RAD51C, B3GALT4, PFN2, ACSF2, ADCY7, FAF1, LIN9, SDSL

Column: mmc1.pdf-35-ENSG00000130762
Genes (105): CARMIL2, CEP152, FOXRED1, C9orf40, KIAA1614, CTF1, NET1, POLA1, PKN3, SUSD1, ZNF100, SLC12A5, DONSON, PDLIM1, HAUS8, CBX2, ACYP1, TET1, ZNF703, PLEKHF1, BTN3A3, AXL, ERI2, DPY19L2, GALNT12, PYCR1, EBP, TLR1, CHAF1A, BORA, SKP2, PARD3B, GINS3, SH3KBP1, HES4, TUBA1C, SLC2A8, TRIM47, CCDC136, PTPRB, PML, SPOCK1, SAC3D1, CNN3, ITGA4, ADA, PCBP4, ENO3, ATF7IP2, IGFBPL1, SORBS1, LBX2, SLC25A1, MESP1, TMC6, ZYG11A, HEG1, RNF144A, SLC27A3, CDKN2D, CAPG, PMAIP1, HMGN2, KCTD14, P2RY2, CEP15, ZNF681, DEPDC7, EPHA2, PRDM5, MEX3B, LIPE, CNTRL, ABLIM3, EFNB1, PHTF2, CEP57L1, LRR1, ZNF695, FRMD6, RINL, ERFE, ZNF296, DDX60L, TRIM3, RAD18, BTN3A2, CES2, FDPS, RAB27B, MCM7, PLXNB3, ZFPM1, HENMT1, MAP6D1, BMAL2, DZIP3, VPS37D, C2orf92, ZNF79, AMOTL2, SNRPA, FOXN3, DMGDH, GMNN

Column: mmc1.pdf-36-ENSG00000070404
Genes (106): TCF19, CARNS1, FERMT1, ZNF563, HYI, NT5M, MYLK, KATNAL2, CCNF, CTSV, GEN1, NANS, TAP1, P2RY6, ZNF107, CD70, BMP4, CTSH, NUDT17, EXT1, PLAT, PWWP2B, ZNF829, FBF1, EPHX2, AHDC1, UBA7, AADAT, ARHGEF6, RAD51B, STARD5, SCHIP1, TRIP6, CENPN, FDXR, NPTXR, ITPRIPL1, PARP2, PFKFB4, FEN1, METRNL, TMPO, RRM1, TDP1, STAP2, ELOVL2, MAGIX, AFAP1L1, MROH8, KNSTRN, NCAPD3, NETO2, HCN2, MXD4, DCLRE1B, PRIM2, SASS6, DMC1, C4orf33, CDC42EP3, PYCARD, ZNF441, C1QTNF12, MAMSTR, NRGN, NDST1, POLH, PYROXD2, SUV39H2, RTTN, FAM111A, LMNB2, ACOT4, ALDH1A3, ZNF93, KDELR3, PRELID2, FIGNL1, LGALS1, BRCA1, FAM216A, TRPV2, HSPA2, WHRN, MR1, ALYREF, CARD10, FRRS1, FAM110A, TIGD7, GLI2, IL32, TP53, SYN1, LIAT1, PRICKLE2, FLNC, GAREM2, PLPP4, TUBA1B, NDST3, DDX11, SCML1, TCOF1, CCDC169, PRICKLE1

Column: mmc1.pdf-37-ENSG00000213347
Genes (102): ICAM2, ATP6V1G2, ANKEF1, MTBP, XYLB, FOSL1, SUV39H1, DDIT4, RPL39L, MEF2C, KALRN, MASTL, PASK, PORCN, SLC16A10, MIS18BP1, FZD2, TP53I11, NTN3, CAMK2N2, GLUL, NEK2, B3GNT9, COQ3, DNAJB4, NLRC5, ZNF367, CEL, SFMBT1, NAALADL1, CXCL16, WDHD1, POLA2, CIITA, CCND1, SLFN12, MDK, SMC2, GPR137C, SERPINH1, C4orf46, PCDH9, CDC25A, COPZ2, SULT1A1, RNF150, CPAP, VWDE, H2AX, ZNF66, SHISA9, ZNF672, ADORA2B, CENPQ, TSPYL2, PTCHD4, ZNF730, CD200, SLC35F3, RASAL1, NCAPD2, TFAP2A, PLXND1, CCNE2, NIPSNAP3A, CKAP2, CLMB, FHAD1, FAM111B, ADGRB2, AKAP5, ITGB3BP, ZFP82, EPB41L4B, FADS1, AJUBA, GPR162, ADTRP, WNT2B, LMO7, PRTFDC1, MTSS2, CENPL, DOCK10, SMTN, TESMIN, PRSS23, NLRP1, BFSP1, VRK1, INAFM2, CENPO, EPOP, MICALL1, MYBL2, EPHA1, DCDC2, FAAP24, CENPK, NID1, SQLE, KCTD16

Column: mmc1.pdf-38-ENSG00000069424
Genes (102): NCAPG2, ORC6, UBE2T, NOCT, TMEM255B, HMGB3, SALL4, PLCH1, KCTD19, TLE4, ULBP3, TBXA2R, HRCT1, POC1A, SPIN4, APOL3, UBE2S, SYNE3, SH3RF3, CSRP2, KLF2, ZMYND10, GRM2, HSPA1A, GPR3, LRRN4, TMEM97, LIMS2, FIRRM, AFAP1L2, DHCR7, RHBDL2, OGDHL, GPC2, BHLHE40, CDK18, FANCG, NHLRC4, EZH2, ZNF738, SPAG17, FANCI, MSMO1, RNASEH2A, ZNF850, PPM1J, ZNF726, MELK, GRK3, FRMD5, CFD, NDRG4, PTTG1, PITPNM3, CDH24, PARM1, LOXL2, TSPOAP1, CNIH2, POLE2, PLEK2, ZBTB8B, FLT3LG, ZNF682, HERC6, ORC1, DNAJA4, TICAM2, IFIH1, APOBEC3H, SLC26A2, LYPD6, BEGAIN, LIMA1, CEP250, P4HA3, MT1A, GBP3, ZNF530, CAVIN3, CIT, XRCC2, ATL1, TMEM106A, CENPM, LZTS1, BARD1, SEMA4A, RAD54B, RAB26, CALD1, RUNX2, LHFPL6, DHFR, SYCE2, BMP2, KCNC4, ARHGAP18, GAB3, CENPH, KPNA2, CCDC34

Column: mmc1.pdf-39-ENSG00000079459
Genes (103): ATP8A2, CKS2, KCTD4, ZNF519, RASSF5, TLR3, ADGRL3, OXER1, HES6, PDLIM3, BHLHA15, SNTA1, GPSM3, ANO9, COPG2, RACGAP1, TP53I3, TMEM117, SMIM10L2A, MST1R, RCN3, FAT3, VDR, MRFAP1L2, TEDC2, UAP1L1, PARVB, RFC3, GK, SLC25A21, KRT80, NAALAD2, PLXNC1, FBLN7, SBK1, CASZ1, PCDH18, MAMDC4, CAND2, AUNIP, FBXO5, ECM1, DDTL, MICALL2, KITLG, PLCL2, HAUS5, LRRC34, IL12A, SIX1, CEP128, HMGCLL1, PPFIA3, SH3RF2, SLC68A1, MOK, ASF1B, ARHGAP33, CPAMD8, ANKDD1A, OSBPL6, NPTX1, ZNF860, ADGRG1, E2F2, ASTN2, COL8A1, MATN2, TLN2, MOXD1, CHRDL1, LPXN, IDI1, ZNF625, CHTF18, DNAI3, ZNF273, MYB, TENM4, ARHGAP11A, SMC4, PRSS36, PRSS12, AKNA, CLEC11A, ZWINT, APLP1, RAD51, BST1, RAD54L, MMP2, CDC6, KLF4, KIF17, PSMB9, HMGB2, EFCAB5, CD274, ZWILCH, SCX, LRRC36, CLSPN, FILIP1L

Column: mmc1.pdf-40-ENSG00000245522
Genes (98): CENPI, PRDM1, HERC5, FIBCD1, KIF24, PPP1R14A, RIBC2, PIK3AP1, ADM, DPF1, ERVMER34-1, CKB, ENPP1, IL15RA, TNF, PLCXD2, GPRIN2, UHRF1, RTP4, TENT5B, C1QL4, GINS4, ANPEP, ARHGAP4, HSF2BP, COL7A1, MYOZ3, MAD2L1, ABAT, APOC1, CAVIN2, TK1, DCHS1, WFDC3, F8, NAV3, RASD2, ATAD5, ZNF385C, KIF22, NEFH, ADAMTS7, CCDC18, ZNF85, CTHRC1, RAD9B, INPP5D, KLHDC7A, MB21D2, C1orf116, ADGRF3, STARD4, FANCB, DTL, STIL, CORO1A, FOXRED2, PARD6G, SCN2A, FADS2, STK32B, BRIP1, SLC37A2, MPZ, THY1, RRM2, ATAD3C, XRCC3, CDC45, LMNB1, CAV1, CDKL2, TNFRSF13C, BRCA2, MVK, GINS1, PXYLP1, KCTD12, PCLO, TTF2, MYL9, STX1B, DBF4B, CDKN3, PRR5L, RTN4R, TRMT9B, SPARC, CENPW, NAALADL2, CHRM4, SLC2A12, RASSF10, TEDC1, OIP5, HAAO, SRCIN1, C1QTNF2

Column: mmc1.pdf-41-ENSG00000065328
Genes (91): CABYR, ROBO3, FBXL16, DDX60, CYP26C1, SYTL2, ZGRF1, FGFR3, C2orf72, MND1, E2F7, GALNT16, ZNF442, OTULINL, CIP2A, PNPLA3, ADAM21, FANCD2, ITGA2B, IFIT3, ZNF724, ADCY1, DENND1C, ADAMTS12, SPMAP2L, GALNT3, SUGCT, RIMBP3, SOCS1, NEBL, KLHL14, SLC7A4, KSR2, MAP1A, NRIP3, ARHGAP20, HLA-F, ATF3, C21orf58, RTKN2, ANKRD53, SULT1A2, NPB, KIF5C, CCDC188, PGAM2, IGFBP6, TLCD3B, KIF11, PDE4A, C5orf34, ELFN2, PRC1, SCD, EME1, SLITRK5, CCNI2, CHST9, SEMA3B, ZNF469, HCFC1R1, KLC3, ST8SIA1, MYO15B, SAPCD1, VSIR, ANKRD45, ATP1A3, BLM, DIAPH3, PGF, ZSCAN31, ANKRD35, LAMC2, KIF20B, CD83, HMGCS1, INCENP, TRAIP, MICAL2, IFIT2, COL11A2, MNS1, NGEF, MUC12, DEPDC1B, MAEL, CDKN2C, PRCD, AIFM3, CKS1B

Column: mmc1.pdf-52-ENSG00000115353
Genes (108): CYS1, TEX9, LRRC73, GPR157, CSNK1D, FNBP1L, KIF3A, ABCA4, UNC119B, UBE2B, MKKS, TCTN3, RSPH3, RAB11A, DAAM1, POR, TTLL1, MARK4, PKD1, MAP9, DZIP1, KIF3B, NBEA, BBS12, IGBP1, KIF9, PTGS1, DNAH1, SSNA1, KIF3C, BBS2, HIF1A, CDK20, CC2D2A, PPID, TRAPPC10, DZANK1, PRKAR1A, AKAP9, CEP290, SQSTM1, TRIP11, RAB10, DYNLRB2, CEP19, HAP1, TTLL4, RAB11FIP3, MAPRE3, DNAH5, KIF2A, WDR19, DPCD, SLC47A2, TCEA2, KCTD17, PAFAH1B1, IFT43, PRKAR2A, MAP1LC3B, IFT56, MERTK, ABHD6, TMEM232, PSEN2, CTNNB1, TBCC, DYNC2LI1, NPHP3, CEP104, DNAH7, ATMIN, SPAG1, BBS10, DVL1, SEC63, OFD1, ATP6V1D, EXOC3, GNB5, RALGAPA1, EXOC6, DRC4, ELMOD2, SHROOM3, TMEM80, ARL6, DNAAF3, PIK3C3, IQCE, PTCH1, GNGT1, AVIL, IFT140, AKAP3, DNAL1, ATP6V1C1, STX3, WDR35, CETN2, IFT88, DYNLRB1, DNAAF2, RAB3IP, INVS, DDX6, PSEN1, ARHGAP35

Column: mmc1.pdf-53-ENSG00000156515
Genes (110): C21orf58, RANBP1, ODF2, CEP76, FAM229B, TCTN2, CEP152, POC1A, RIBC2, SPAG17, KIF5C, AK1, KIF7, KIF24, ANKMY2, RTTN, CEP250, STK33, CEP97, RABGAP1L, AKT1, CIB2, YWHAG, TUBA1C, DNAJA4, RAPGEF2, CDK5RAP2, COQ10A, ADCY3, LRRC34, C2CD3, OSBPL6, TUBB, MOK, CSNK2B, MAP1A, TMEM237, RAB8A, PDE1C, NUP62, NUDCD3, TTLL5, CABYR, SASS6, DNAJA1, ATG3, KIF17, CNTRL, CCP110, TUBA1B, PKM, HSP90AA1, CKAP5, NUP93, NEK2, ABLIM3, EHD1, CLTB, CEP72, ATP8A2, IFT25, ORC1, ENKD1, SCLT1, STIL, CEP78, NHERF1, NUDC, DZIP1L, HSPA8, PRCD, NUP37, CLTC, ROM1, GLI2, TUBA4A, TUBGCP3, HAUS1, PTPDC1, HMGB2, TUBB4B, MYB, DCTN3, HSPA4L, DCDC2, FBF1, ZMYND10, TRIM59, HAUS6, NEDD1, TUBGCP4, CCSAP, KIAA0586, NUP214, TUBB2A, SDCCAG8, PFN2, HAUS5, KATNAL2, FLNA, CFAP263, VPS35, HSPA1L, CASK, WDPCP, MAGI2, CPAP, CAV1, KLC3, HAUS8
